Paper: PMC10196687 (part 3 of 4)
Source: Rummagene, which extracts columns of genes from supplementary tables. Genes are given as human symbols even where the study used another organism, and not in the table's order.

Column: supplementary_file_6_ddad009.xlsx-DifferentialGeneExpression-Unnamed_0
Caption: Click here for additional data file
Genes (2054): TRIP10, BCOR, GEM, EP300, MMD2, QRICH1, SLC25A23, PLCH1, PAX4, PIGT, DNAJA4, IFT38, MLEC, GPS2, FOXP3, FSTL4, CBFB, TOMM6, TMEM140, CSF3R, CYBB, POU4F1, PPCS, HOXA2, VAV1, CNOT1, DZIP1, NR4A2, TEAD1, IL3, HSPA6, NFYA, NPC1, ATP6V0E2, MPZL2, GCM1, PLXNC1, CRTC2, P2RX7, EVX1, CITED1, PNPLA6, NUDT18, CDC7, INPP4A, PGRMC1, SPAG16, CADPS, CRTAP, ZPBP, KCNA1, SCRT1, POU5F1B, SBNO2, RPLP1, FOXI3, KLF15, CERS4, HERC5, PBX3, C21orf91, APP, KCMF1, OTUB2, SEH1L, PPP1R14A, THNSL1, BOLA3, HSF2, GNA15, MOCS2, GSTA4, SPC25, MID1, RPL30, LRP2, IFT52, CDX4, SAMD11, KMT2C, ERBB4, OTULIN, PCSK5, ETV7, ARNT2, CHST6, SPDL1, SYT5, UGGT1, FGR, FCGR2A, RASAL1, TXNDC9, SLC32A1, BACH2, GPR4, GRIA3, SPEF2, PFKP, PSMC3IP, RORB, LOXL2, GMEB2, EBAG9, PCDH15, DPP8, FGF16, CEP104, GATA4, NR1H4, THBS2, RPS26, FOSL2, SRM, MAP3K3, FAM168A, PHF24, PLAG1, PLP2, ORC6, CBX5, IRF2BP2, HAS2, RPL27, JUN, ETV1, HERC1, RPL32, MCF2, PABPC1L2B, SMTN, LIMD1, ITPKA, WNK1, SOX18, MANBAL, CADM3, DVL2, GNB3, NIPSNAP3B, RPS3, ARHGEF11, IRX1, GH1, SHB, CYTH2, ONECUT3, PAX3, SMAD2, TMEM106A, PCF11, ASTN1, SLC25A20, ORM2, KIAA0319, CTSS, AGO3, G0S2, POU4F2, NEK9, FOXD2, ADAM15, SGK1, COMT, ARPP21, HOXD9, SIGIRR, GNG3, STAT2, CASC3, PPARD, MTF1, SIX2, POU2F2, DMTN, DMBX1, MESP2, MBD5, ITGA10, F2RL3, ADGRB2, RUNX3, ABCG8, TNIK, INVS, RFX8, INSR, LGI1, POLR3B, TOMM7, MTMR1, MAOA, TRAPPC2B, NEUROD6, ZNF282, LILRA2, ANO3, LAT2, RAI14, ARPC1B, CTNNA2, TMEM115, GJA4, MLX, FOXS1, EXOC1, SLC44A1, TAB3, CDK5R2, PRSS53, STXBP5, GAB3, TRPC4, ATP10A, C12orf43, GABARAPL1, MAF, PCDH7, STAT3, ZSCAN30, RELN, ASGR1, GBX1, FBXO21, FGF9, DIPK2B, RPL7A, ZFP28, PTF1A, AKAP11, CFAP69, NR2C2, SIDT1, SLC1A4, DRAM1, FOXK2, LIMD2, TYK2, MOB4, PPP1R7, TBP, BCL11B, PTPRM, KCNJ13, CFLAR, KRT17, PPARG, ACSL1, TOLLIP, SLC4A3, TMEM150C, MYOD1, SP6, ATP5MC1, PAK5, SLC25A48, YY1, MGAT2, DMRTA2, ABCA6, NRG4, SMARCC2, SCAMP3, KEAP1, HOXD13, VSX1, PYGL, TBX20, PLCL2, CDX2, SLC25A16, MAP2K5, ZNF221, TMEM126A, PAX5, TSPAN7, TRIM21, PEBP1, JADE3, STAT1, CHAF1B, ZBTB33, HSF4, ARID5B, ARID3C, KLC1, FOS, EML2, HTR2A, MORC2, SERHL2, PPFIBP1, CA4, CHUK, MED24, NDUFB3, CD44, SLCO3A1, HDDC2, SPZ1, NHEJ1, POU3F3, THOC1, PYDC2, BCL11A, NR0B1, ZIC5, KLF3, IL18BP, LRFN5, GMNN, HOXA9, SAMD4A, DPP9, DHRS9, ZNF550, CAV1, ATP6V1C2, CLEC10A, PRAF2, FGFR1, PELI2, C2orf68, ANLN, TPT1, CNKSR2, COLQ, CTBP1, INPP5A, GDAP1L1, PSMG1, UBIAD1, GNPAT, FOXQ1, MSX2, ZNF76, IRF9, PAK6, FOXG1, OAS2, NFKBIZ, HIP1, FOXD4L3, RNASE2, CEP152, ABHD4, VEPH1, SNAI1, EIF2AK2, HEYL, PHF21A, TLX3, HCAR3, SEC61A2, MIA, EPB41L1, PCP4L1, PPFIA4, TMEM177, CRLF1, PGM1, GRHL1, SIRPA, MEF2A, ERF, ZFPL1, RGS7, RORC, HOXC6, FGL2, GSTM1, DZIP3, LYPD6, NR4A1, UGGT2, INPP4B, ETV5, RHBDD1, LILRB4, CASP7, EOMES, RSF1, HEY1, PSMD11, SLAMF1, POLR3F, TCERG1, NT5E, HOXA11, PLAGL1, MLLT3, FZD5, E4F1, FSIP1, PROX1, ZFP36L2, AVL9, RABGEF1, STOX1, LAG3, OFD1, CD22, CEBPG, GLB1, RPS14, CKAP5, FAM161B, MAX, NR3C1, SLC24A2, CIMIP6, SAMHD1, SMC1A, ENO2, SATB1, UQCC1, HOXD12, TMEM229A, ATP6AP2, OSTN, GSX1, MTR, HNF4A, GADD45A, MITF, TSPAN18, YEATS4, KMT5B, CLOCK, PDSS1, ARHGAP15, HHATL, CHRM3, UBE2V2, SREBF2, RFX7, RAPH1, KLF9, VAPA, ARF5, ALX1, EMC9, LYRM9, C1QA, SLC6A12, BMP1, DUSP22, CSMD1, LRP12, ARK2C, RIPOR2, TKFC, PRSS8, FBXO3, ACADSB, PLA2G4C, LHX3, TFAP2C, ESX1, SERF2, CX3CL1, DNAH7, CUX1, FOLH1, RGCC, RAX, HOXB5, RAPGEF6, LITAF, SPIB, AGK, STAT4, COX15, PTAFR, ETS2, KCNF1, SLC12A7, NFATC2, ME3, MEPCE, MRTO4, GPI, ZNF592, PIK3R2, TBX19, PDE7B, ONECUT2, EMX2, YWHAH, PTPN3, SPOCK2, B9D1, DNA2, CD55, NAV2, KLF7, STXBP2, RTF1, NELL1, ATP12A, SAFB2, NR1H3, SH3GL2, ANGPTL4, SLC25A14, SLCO4A1, NFIX, TRIM54, TNFAIP6, PLOD2, SCAMP1, PKNOX2, PITX3, TRAF3IP3, TENM1, LRRC8D, ATF7, ATP6V1A, BHLHE41, STON1, CPNE6, SPEG, HMG20B, MAFB, GLCCI1, RYR3, LEMD3, NEFM, MAPK8, CAPN2, SIPA1L1, HSD17B6, APOD, DGUOK, TGDS, SLFN12, RUNX2, SOX9, ABHD17B, MEF2D, CD34, NCAPD2, CAMK1G, WDR83OS, ESRRB, NR2F2, AUP1, CDH10, HINFP, TFAP2D, UBXN11, CDK2AP1, RHBDF1, HIVEP2, LEF1, CLSTN1, F8, MAFK, LYPD6B, PPP2R2B, SEC62, MAD2L1, CDIP1, ATMIN, DDIT4, RPS6, CACNG3, LHX6, ACOT8, MSL2, SLC23A1, LRRC7, ZNF384, NPHP4, KCNQ5, BCKDK, RBM48, IQGAP1, TGIF1, WHRN, ZNRD2, NUDT14, NRG1, WDR45, ARHGEF4, PITX1, NPTXR, CCL20, DLD, PTPRG, ISCA2, HPCAL4, EML6, ANGPT2, TMC7, ZSCAN9, CR1, ORC1, NFYB, MICU3, ENTR1, DNAJA1, DUSP9, DUXA, TULP4, POU3F2, CSF1, PLCB1, CEBPD, SKIC8, RSPH3, HOXA7, CRTAC1, COX7C, EOLA2, HIVEP3, FAM135B, OLIG3, INPP5B, RPS19, LDHAL6B, NEURL2, RORA, MC4R, HEY2, H2BC7, ELAVL2, MRPS18A, FOXJ2, GSAP, THAP1, KLRG1, PRPS1, SNX13, GATA6, HS2ST1, SV2B, DMXL2, RNF128, HRAS, FXYD5, AKAP3, ZNF263, HBEGF, PPM1D, SLCO4C1, SNRNP25, CDC42, ZNF449, DPP3, SIM1, SFXN1, PER2, SP110, SOS1, ATP5IF1, RCAN1, NOL8, CXCR4, TAL2, TRIT1, ZSWIM8, MMP14, PREP, TMEM231, CEBPE, PCSK1N, TRIM56, GATA3, SPMIP6, NAMPT, REC8, RFX6, SMUG1, MSL1, FLNC, NDUFA9, SPARCL1, DHRS4L2, ATRN, DDX23, FOXO3, TGFBI, ATF4, PRKAA2, SERPINE1, GSC2, SPIC, DOK1, TP53, TBR1, SERPINH1, PMM1, BLM, HOXB9, LETM2, ZBBX, SPA17, PREB, CCNC, LHX9, RAB25, MAN2A2, ADIPOR2, ACTR3, PGAM2, COBLL1, SLC25A4, LSM10, SUN5, ZBTB10, CSF3, ANXA6, TOPORS, COX19, ATP6V1E1, NKD2, MAP9, GNA13, JPT2, CYB5B, FTSJ3, IL2, PIEZO2, RAB4B, SS18L1, SHISA9, MYBL1, CRIP3, BDNF, VPS13A, SPDEF, RTN4RL2, PITPNA, IFITM2, DDB1, MTSS1, STARD7, FN1, SATB2, HS3ST3B1, ZNF683, DTNB, RPH3A, PARP9, NFE2L1, ANXA11, SOX4, TNIP2, DPYD, IRX5, MAP3K9, CCR2, RBM4B, FAM193B, ATP9B, HMOX1, DMKN, CALM3, CETN2, TMEM200A, ADAM23, DIRAS3, PRKAR1B, RAD51B, POLR2M, SUB1, PAX1, APEH, MAFA, BARX1, PGR, ADGRL3, RAB30, GLIS1, ZIC1, ARHGAP24, OPA1, LHX8, DDHD2, ETV6, SPACDR, FCN3, ABCB1, FOXE1, MIXL1, PITPNM3, ABCD4, HNF1A, TAF1C, NEUROD4, MAP1LC3C, TFAP2B, PSEN2, ADAM17, CNKSR3, IFI30, ARHGEF9, GRN, ZNF589, NIPA1, PITX2, GSC, SOCS6, CSNK1D, THRB, FOXB2, CAMK1D, RAPGEF3, CA2, AHNAK, SLC38A6, SEM1, NFKB2, HS1BP3, HOXA10, ZNF565, NDUFA12, HOXB1, IRF7, CAPN3, TP63, SLC44A5, SOX13, C9orf152, WARS2, KCND2, COG8, SP2, RABGAP1L, MAGED1, IKZF1, GLOD4, CD9, CTNS, FOXD4L5, LYPLA1, AP1G2, SPATA7, PI4KA, NFE2, CMTM7, CCZ1, LRRC8B, GIPR, MPHOSPH9, SCN2A, IRF1, LTBP1, ITGAM, DOP1A, COPG1, DMRT1, DYNC2LI1, DCLRE1C, NEURL1, SPTBN2, RPS12, ST18, WFDC2, STAT5B, GATA1, HP1BP3, PRDM1, MYBPC1, CLK3, IL6ST, GJB6, OARD1, TTC21B, TREM1, ZNF780B, CRYM, SYNE1, CDS1, TBXT, ZHX2, CTSZ, CHCHD7, SINHCAF, IRX4, CEBPB, TBX21, COX8A, UNC13A, CCNH, ZNF667, NR3C2, TAF9, BAALC, TXNDC5, A2ML1, POU4F3, SHCBP1, PIK3R3, SCG3, MCM6, STAT6, DNAJB6, USP45, CIRBP, TENM4, ATF3, MISO1, TTC39C, KIF3A, MAPKAPK2, RSPH14, GPX4, MYBL2, DNPH1, AP4S1, CALCRL, TNPO1, MAP2K1, PLK2, HNRNPH1, PEX3, CCDC167, DES, TNFRSF1A, CMAS, CC2D2B, LIPI, TFAP2A, ATF2, E2F8, RBM38, RNASEH2B, LRRTM2, FBXL16, SELL, ZFPM2, MZT2A, PDK2, TREM2, FOSB, SCAMP2, TBX5, HIGD1B, NBEA, PHC1, HES6, PPA2, NEK10, PTPRN, KCNS3, DDX27, CLDN16, ABTB3, ELK1, ZBTB17, CREB3L2, MED20, ULK1, ZNF274, IMMP1L, HOXC8, CDC5L, ANKRD40, NR1H2, CA5B, HABP4, HPGD, OLFM4, PLSCR1, DMD, CDC37L1, GALNS, WT1, GBP2, MRPL1, FXYD6, TLCD1, TCEAL2, MEIS2, MAPK10, ETNPPL, DHODH, OR51E2, ZNF35, ELN, NIPAL2, NUP210, MPST, MAST3, METTL25B, FZD10, OLR1, KAT6A, TBX10, IFNAR2, PRDX5, SREBF1, TBC1D31, CDRT4, SMYD2, GNG10, SOSTDC1, SASH1, PIK3R1, ENGASE, TARBP1, HOXD8, COCH, MT1G, TFAP4, LRCH4, TRIM62, GLDN, ADA, CNTNAP5, FAIM2, TCOF1, NACC2, BMP4, SPI1, EFHD2, MOSPD3, MPP1, PLCG1, COX7A2L, LHX5, GAB1, WDR59, ICA1, SERPINA5, PTBP1, ZNF358, ARID5A, AMACR, C11orf71, APEX1, WDR37, MYB, GNB5, SORCS3, METTL8, RBPJ, LMNB2, FOXD4, SHC1, HSPA2, NRP2, POU2F1, ZSCAN4, HIC2, SPP1, HOXB4, SNX32, HOXB13, ICA1L, ATF7IP, PTHLH, CASP9, RND3, MKNK2, RNF220, HTR1B, RBM6, FAM76A, WDR5B, CCP110, RSAD1, WWC3, PEX7, CREB3L4, PGAM1, STS, HSPB3, SH3PXD2B, HHIP, FLII, NRXN1, HNRNPA1, NRXN3, PISD, NDUFS3, TLE2, MECOM, ADARB2, ATP6V0E1, EMP3, MLXIPL, OCA2, TMEM125, APBB2, NCS1, YIPF1, ELOVL4, CDK20, GRAMD1A, NFKBIA, STYXL1, PRDM5, SEC24D, C1orf115, TRIQK, ACVR1C, ZNF326, SRRT, ATM, ZIC2, PRKX, HOXC10, ZNF10, NR1I2, TOP1MT, STK38, MGST3, PTPRN2, PAK3, PHF11, ARMCX5, MPPED2, ZNRF2, FKBP14, GPR22, HOXA1, BARHL1, TRIM36, GNMT, TMEM168, PPBP, ERH, RPL31, VASP, GPM6A, SCN3B, PTS, FAM50A, TMCC2, RPL39L, RASGRP1, TM9SF4, FOXH1, NSD1, GRB10, ARHGEF33, CLPTM1, ACTA2, RYBP, NFATC3, SLC38A10, IMPA1, BRCA1, KHNYN, CRYBG1, TUBG2, POU1F1, RELA, SOX11, EFR3A, REG1B, SMG5, LIPF, UNCX, LRP4, DHRS11, NIPBL, MSRB1, SMIM17, BCL6, BCL6B, MTAP, E2F1, RASGEF1B, UBAP1, CTBP2, CCDC82, PHYHIPL, AKAP1, YBX1, GMPS, PIN1, REEP1, FOXE3, PRPF39, NBPF20, SCN11A, QPCT, MFSD2B, SP7, PPP2R1B, JUNB, FOSL1, MYO18A, PDIA2, ANKRD6, IRF4, CLXN, USP20, MFNG, DPP6, RPL7, VPS4B, KCNJ2, ARRDC4, PDX1, CDH4, RPGRIP1L, MPZL1, TRDMT1, CLDN11, HLF, PPIH, SIRT2, SNAP23, EFHD1, TMC6, MED1, KCNH8, WASF1, ANTXR2, CFAP298, KATNB1, PLEKHB2, FOXC2, CAMTA1, PELP1, C16orf54, HOXD1, IL10RA, CD82, SV2C, HP, MUL1, FGFR2, MRPS27, LHX4, MT2A, THSD7A, NREP, SLC7A8, PHOX2A, XPA, REST, RFC3, EBLN2, ENPP1, SRP9, ZNF365, ESRRA, RGS16, PRKAR2B, UNC5B, VSX2, CDH20, SLC17A7, CEP85, TCF7L2, MYLIP, BAZ1B, CFAP221, FOXM1, FOXA2, KCND3, ACP2, TBPL2, PPP1R12A, SMAD3, CDC25B, MESP1, CPOX, TAS2R3, SGPL1, NDN, SEC61G, SLC35A1, DGKA, AP3M2, RREB1, TCF23, LRP5, MCHR2, FAT2, SIPA1, MVD, LGALS8, LRRC3B, NRN1, MYL6B, TGIF2LY, NID2, MED14, UQCR10, CDC20, FAM217A, ELAPOR1, LRP10, ZFP69B, EFNA2, TMEM39A, MYC, MET, ZNF775, DECR1, STX10, PAFAH2, CLEC4A, SOX21, FAM13C, CCBE1, TBX2, ATCAY, HOXD11, LGALS9, NME5, IL12RB2, ANKH, CSRP1, ACAN, ASS1, TNFAIP3, OSBPL7, GNB2, DDX17, TLX1, ADGRE5, IL6, ANP32B, HOXA13, CRLS1, MAPK7, ZDHHC11, SMARCC1, CNMD, TMEM45A, GRM7, LSM5, HOXC11, FIGLA, E2F3, CREB1, CDK14, EN1, EMX1, ZNF200, HOXC9, PPP3R1, SAP30L, KCNS1, TBX4, GSTM4, HDAC6, MRPL48, ZFAND2A, MSR1, CENPB, NAPA, TIMM23, FOXF2, NR5A2, ARL3, MAPK9, POU2F3, FLNA, PHTF2, HERC6, ANKRD34C, BNC2, E2F6, TPM1, GRINA, C10orf88, DDX39A, NFYC, SLC25A44, CLEC2L, ZBTB35, CACYBP, ALOX15B, DCTN5, ALDH1A3, PSME3IP1, NME7, CTCF, SNAI3, LAMB1, SART3, P4HTM, ELF4, DSG2, IL21, RPAP1, UCHL1, CTSA, DYNC1I1, TRPM7, SEC24A, HIRIP3, RPL28, NRF1, SHOX, PNP, SNAI2, PCDHGC5, PAXBP1, TWIST2, HMBOX1, ABCC1, ZDHHC18, LARGE1, IRF8, SPINT2, BRINP1, DDI2, EGFL6, TERF2IP, PTPRS, FTH1, YY2, RPS15, CATSPERG, SLC26A6, GPRC5B, LDLRAP1, ALG12, HOXC13, DUSP3, SEMA7A, NRL, PCDHA5, TGFA, TP53I11, APLN, PIK3CD, BRIP1, EGR4, TRNAU1AP, L3MBTL1, TTC3, BANP, TASP1, BFSP1, RPL19, SELENOP, HMGB3, LRRFIP2, CADPS2, NDUFA5, NUAK2, GPC5, MAFF, BAZ1A, HSD11B1L, HOXB6, DYSF, TCF15, TMEM64, FOXI1, FCHO1, ISX, CHST5, ABI2, HOXA5, TFE3, FHIT, ATP2B4, ZIC4, DDX25, PHOX2B, TPD52L1, RXRA, PPP2R5A, FLRT2, TMEM268, SHISA2, MAPK8IP2, MCM4, PAX9, SOX10, RASAL2, TBX1, CUX2, LMO2, MYOG, RALGDS, CEBPA, PPIC, RAB40A, DENND6A, PIGA, RELB, MLLT10, VAMP2, APBA2, COLGALT1, NPHP1, ZNF385D, WSB1, RPS15A, ZIC3, OXCT1, LRRC1, TMEM109, PTX3, MXI1, HCST, RCAN2, PLSCR4, LMAN2L, DCTD, DNAL4, STAM2, EXOC6, NHLH1, HOXA6, DYNC1H1, NR2F1, GFI1, SLC5A1, CACNA1D, NOBOX, DPRX, ZNF23, RAP1A, ACYP1, NPFF, RFX4, IRX6, VPS41, ZSCAN2, KNOP1, SLC2A2, IL1B, PSD3, PAM, SMYD3, CGGBP1, BMPER, SYNC, CXCL10, ECHDC2, NFAT5, PIK3CB, SUPT3H, DLAT, RFX3, UQCR11, CPLANE1, IKBKB, MANSC1, THOC7, ADAM19, BHLHE40, POLDIP3, KIF1C, SOX7, DTX2, KLHL24, SEZ6L, MCPH1, MLKL, SOX2, MYF6, PHYHIP, THRA, TRMT10B, RPL26, SUPT20H, SH2B3, GFUS, MNX1, NUP188, PCSK6, CGREF1, TEAD4, ADAMTS1, TCF21, ZNF24, KIF24, JADE2, SF3B1, LRRC49, ACE, PAX2, SRY, STAB1, LYAR, SIX5, TCF7L1, DENND5B, SP100, ITPK1, SSR2, MN1, FOXA1, CSTF3, AP1S2, VEGFD, PSMA2, UBE2L6, HAND1, DYNC2H1, DNAJC1, OAS1, RAD51C, FUCA1, LGMN, PLA1A, OAS3, VPS37C, ARFGEF2, LTF, ELF5, WSCD1, VRK1, LIN37, B3GAT1, DGKB, GHR, PSMA1, CAV2, EGR3, CALD1, ZNF92, NINJ2, INSM1, PRDM4, ROS1, TMEM160, CLPB, EVX2, ACTG1, OTX2, HOPX, JUND, TMEM132D, MT1F, GRK3, CHGB, LY6H, DHFR, DNMT1, CREBBP, ACVR2B, IRF2, PABPC1, DNAI7, NECAP1, CYP26B1, MT1E, RGS4, MOB3B, TTYH2, CAMLG, FOXO4, ADRA2B, KALRN, POGLUT1, NCAPG2, CRLF3, MBD6, A2M, IFITM1, ZNF232, GNAO1, APLNR, UCK2, P2RX4, SOX8, E2F4, ZNF75D, AP2A2, SPTAN1, POLA1, OLFML2B, C8orf88, ZC3H18, ASXL1, TAF1D, NGFR, SOX15, CLIP3, FCGR3A, DKK3, NCEH1, HES1, ENTPD1, YPEL3, MZF1, FAM107B, PWP1, ATRNL1, PRKCSH, FES, ARID1A, S1PR5, SCTR, NEUROG3, EBNA1BP2, ETV3, MAPK3, ETS1, NPAS3, FOXD4L1, ELF3, SH3BP4, DDX31, GATA2, ERAP2, MAPK1, CRH, CNPY2, IRF5, ACSL6, ESR1, KDM4C, KLF1, MRPS35, NDUFA10, CREB3L1, GRIN2A, CD86, DHRS7B, RPL27A, OLFML3, STARD13, AP3B2, DOCK3, TIPRL, UAP1, UTP20, RTN1, MAFG, RARA, TEF, MOBP, PIK3C3, FOXD3, TMUB1, DENND4C, SPRED1, CDH8, MLXIP, PAN2, SERPINE2, HOXB8, SASH3, LRRK1, PLEK, RPS13, HMX3, IMPACT, DNAJB1, XBP1, GAL3ST4, DDIT3, USF2, FRS3, GATA5, BACH1, LAMB3, WDR17, RNMT, NDNF, DSE, ITCH, SP5, SOX14, SLC6A1, CITED2, PIEZO1, CDC40, AATF, ZNF93, CYRIA, TRPC1, KDM5B, STK25, ZNF34, RARB, CHST3, PDIA6, S100A4, ELF1, LYRM1, OLIG2, BHLHE23, SDCCAG8, MICAL2, FOXI2, ITGA7, OTP, MSTO1, COBL, SF3A2, SH3BP2, AFP, CARD9, ZNF202, KLF8, GLRA3, LRP1B, CDK3, BIRC3, ST6GAL2, NDRG1, OLA1, BCAP29, VPS39, AHNAK2, ADAM22, ZNF226, FBXW2, ALX3, ARHGAP17, SALL1, NDUFV1, RPS7, PTGS1, LCP2, SIRAL2, FBXO16, MRTFB, TTC19, CDH12, CERS2, UBE3A, HMX2, PCSK2, C3AR1, CTCFL, S100A13, BARHL2, PHKA2, VDR, STYK1, SLIT1, EOLA1, XK, ZNF460, PPP1R2, GABPA, MTF2, SPG7, ANGPTL2, ARNT, TESPA1, NUTF2, AOPEP, IL32, LHX2, PRKCB, AAR2, COMMD4, BCL2, C1R, PBX1, KBTBD2, CHML, ALOX5AP, PLOD3, NFKB1, DAO, YWHAZ, HDGF, HOXD10, LRRC40, MC3R, UCHL5, S100A6, PPEF1, ZBTB18, BATF, PLA2G7, ENO1, CKB, ISG20, GLP2R, SMARCA4, NOTO, GLI2, FEV, CYP2C8, AIRE, TRAF4, HNF4G, HSD17B1, GFI1B, VEZF1, CPED1, PIGZ, HOXD3, PSMD9, STAT5A, MEF2C, PTPRR, ISYNA1, PRPF19, CTU2, RRP1B, NFIC, ATXN2L, AGL, KRI1, MAP4K4, ARID3B, TJAP1, BPTF, NDUFS1, ZXDC, TEAD3, BLTP3B, ELOA, TTC8, PCYOX1L, VPS29, CUL2, DDAH1, CAPG, TP73, FOXP1, NEUROG1, BLVRB, MTHFD1, CHRDL1, CCDC61, NR5A1, P3H2, CKS1B, WDR90, ITFG1, AZGP1, QDPR, CXCL14, HLTF, NRIP1, DHX34, RNF31, ZSCAN26, ALDH1A1, RFX5, SLC19A3, RXRG, NFATC4, COL8A2, ZBTB42, KIAA1958, PARP3, PPFIBP2, SLC26A2, PHLPP1, SLC8A3, TAF4, TULP3, PTPN13, FIBP, HIPK2, MYO16, POU3F1, PHLDB2, PHACTR4, NSUN7, STX12, FRAS1, ARL5B, RNASET2, RGS20, NDUFB7, KLF10, PAGE1, HSPA13, GCFC2, NFIA, IRF3, ATF1, SMAD4, SCAPER, TIMM9, CLN3, UBA5, REPIN1, ACTL6B, BLVRA, REEP3, TCAF1, SYN1, TFEB, RASA4B, FOXO6, B4GALT6, GALNT11, MEIS1, POGLUT2, HNF1B, EN2, ARL1, RPL23A, HES7, ERG, EFR3B, LILRA6, GLUD1, PRKD2, ANG, PCMT1, NUBPL, CD180, AP1S3, HAND2, SPCS1, SLC4A2, GAMT, FOXB1, VIP, LY96, GRM6, GABRG2, SLC22A23, TGFB3, C3, TZMP1, FLI1, TNRC6A, PCBP3, TIMP2, FOXA3, ZNF442, EPHA3, TTC31, HES2, PKNOX1, CHD9, CD163, MOSPD2, RBFA, CBX6, NFATC1, AHCYL1, PPARA, MID1IP1, TAGLN3, NALF1, MYH1, RCC1, PARPBP, CDX1, PLAAT1, PXDC1, RAB2A, TFDP3, R3HDM1, BMP5, TAL1, TIMCC, NECAB2, COX5B, TTN, MT1H, TFCP2, CHST7, RNF217

Column: supplementary_file_6_ddad009.xlsx-DifferentialExpressionAnalysis-Unnamed_0
Caption: Click here for additional data file
Genes (680): RNASET2, FN1, NOL8, SPTAN1, DZIP3, TTLL1, MSRB1, ZNF550, PDK2, GLCCI1, SMARCA4, PKNOX1, MT2A, KCMF1, SH3BP2, ZNF592, SASH1, MYBL2, CYB5B, TTC31, FBXO21, E2F1, KDM5B, ADAM19, IRF5, RBM4B, HPCAL4, PPFIBP2, NFKBIA, ENGASE, HCST, XPA, GPI, DPP3, SPEF2, MED20, PIEZO1, IQGAP1, SPI1, MAOA, PSMD9, RYBP, YIPF1, BLVRA, MYB, ADGRE5, GAMT, PSMA2, DNMT1, ZNF589, SIDT1, PLA2G7, GRK3, YPEL3, PCBP3, PBX3, ICA1, CSRP1, ERG, GNG10, MPZL1, ELOA, NR4A1, ATP6V0E2, PCMT1, DUSP22, AHNAK, ETS2, ANLN, PLA2G4C, CA5B, ZSWIM8, MAPK3, MLLT3, NACC2, TNIK, APBA2, FBXL16, VEZF1, MED1, TCOF1, KMT5B, CLOCK, PHLDB2, BIRC3, NDRG1, ZNF780B, SLC12A7, DLD, DDX23, LILRB4, CD86, CEP85, RIPOR2, ATMIN, MAPK1, MPHOSPH9, MAP2K1, GLDN, FHIT, RASGRP1, DHRS7B, PAM, HMGB3, TMEM268, ATXN2L, PCSK6, GALNT11, TESPA1, DOP1A, INSR, ERAP2, TMCC2, NFAT5, CSF3R, RSPH14, SPINT2, S100A4, CKAP5, SEC62, SMAD3, RORA, IL18BP, MRPL48, SLCO3A1, PYGL, OXCT1, CCNH, TENM1, POLR2M, RPH3A, GLOD4, BCL11B, CEBPB, C12orf43, ZBTB10, UBE3A, HOXA1, MTSS1, TSPAN18, MAX, CASC3, RNASE2, DCTD, CYRIA, SYNE1, ABCB1, PCSK5, PHF24, PEBP1, MFSD2B, MRPL1, MED24, NUDT14, SLCO4A1, DMTN, RFX5, CTBP2, NFATC2, ZNF623, IL12RB2, CSNK1D, IKZF1, GRAMD1A, CREB3L2, NUP210, ETV6, FXYD6, SAMD4A, TMEM106A, TTC3, ETS1, SCAMP3, PLAAT1, TASP1, FTH1, RUNX2, ANKH, RUNX3, GADD45A, RAP1A, AP1S2, DGKA, PLCG1, TOX, DENND6A, CEBPA, GMNN, ARID5A, TEF, KCNJ2, IKBKB, CRTC2, PTAFR, LTF, PPM1D, ME3, SEC61A2, SLAMF1, LYRM1, LEMD3, TTC21B, FAM107B, PHLPP1, ASGR1, ECHDC2, CD180, VPS41, SPAG16, PELP1, RPS19, C3AR1, POU2F2, GATA3, UBAP1, TP53I11, TFE3, NUP188, USP36, TARBP1, ACTG1, ZNF92, RNF220, UBAP2L, TOMM6, STS, RFX7, RPL23A, ACYP1, TBC1D31, QPCT, MBD6, SAMHD1, ALOX5AP, CAMLG, INPP5A, NIPA1, JUNB, PFKP, DNAJB6, SLC26A6, FGR, ZBTB18, COX7A2L, TFAP4, DYSF, CLEC10A, SIRPA, FES, TP53, P2RX7, LRRFIP2, YWHAH, MAF, OLR1, ABI2, MAP4K4, BACH2, TRAF3IP3, TM9SF4, SRRT, PPP1R12A, CDIP1, TBX21, PEX3, TIMP2, JPT2, DHX34, BCL2, PHF11, ZNF318, TNFRSF1A, RAB2A, CETN2, PHF21A, CA4, TJAP1, MTMR1, CREBBP, TTC39C, BFSP1, COCH, RASGEF1B, ARHGAP15, RBM6, NDUFA10, ABCC1, SERHL2, PRPF39, CERS2, PRDX5, DYNC1H1, AP3M2, STXBP2, DDIT4, BLTP3B, BCKDK, HNRNPH1, ABHD4, TTYH2, TMEM45A, ZNF683, MXI1, PLP2, TYK2, ARMCX5, TFCP2, NFYC, ITGAM, UBIAD1, TOLLIP, TFDP1, MLEC, AKAP11, CD163, TNRC6A, SMARCC2, ATF3, SELL, ATP6V1E1, CEBPD, E2F3, ZNF263, PPP2R5A, FLII, ARFGEF2, EXOC6, FOXP3, CFAP298, UTP20, GATA2, GNA13, ARPC1B, P4HTM, HIVEP3, LY96, GCFC2, ATRN, GNB2, PRPF19, LDLRAP1, POGLUT1, KLRG1, STAT2, NUAK2, SIRAL2, INPP4A, FBXW2, FLI1, SPOCK2, WDR45, NPC1, PGAM1, ZNF93, FOXO4, PWP1, STAT4, CAPN3, CEBPE, UCHL1, SRP9, RRP1B, TERF2IP, FOXO3, CSTF3, STAT3, DHRS4L2, MAN2A2, TNFAIP3, RABGEF1, RPS3, TMC6, OFD1, WDR59, DNAJA4, PELI2, DPYD, AAR2, FGL2, MEF2A, MSTO1, NEURL1, DNAJB1, SH3PXD2B, ADAM17, RARA, ERF, RPS12, MANSC1, PPARD, SBNO2, ACTR3, LHX4, LGALS9, DENND4C, HOXA9, MTR, ASXL1, C16orf54, SART3, SOX13, PLOD3, RSAD1, ZBTB33, PPP3R1, ARL3, ZNF282, GLUD1, ARHGEF9, MEF2C, MORC2, NR3C2, ANXA6, SGK1, LYPLA1, FCGR2A, MCPH1, ATF4, RNASEH2B, ZNF226, HERC6, ATP6V1A, FOSL2, VPS33B, SH2B3, DRAM1, ARHGAP24, AKAP1, ACADSB, AGK, PIK3CB, RNMT, SAP30L, CAMK1D, PRKX, RBM38, BMP1, HABP4, ARL1, S1PR5, GFI1, PPIH, TCERG1, VEPH1, KRI1, VPS4B, PI4KA, BAZ1A, CC2D2B, BCOR, ULK1, S100A6, HPGD, CXCL10, RASA4B, QRICH1, ANKRD40, VAPA, RPL32, KLF3, RBPJ, CLK3, PAN2, MYBL1, RTF1, TRMT10B, SLC38A6, CLSTN1, SLCO4C1, PPARG, GCM1, SMG5, LITAF, VRK1, RGCC, ZDHHC18, MKNK2, NDUFA12, CDC20, PRKCB, INPP5B, TPM1, COPG1, CDC25B, MSL2, DDHD2, ZXDC, CDK20, ZNF224, CASP7, KAT6A, CKS1B, HDGF, IFITM2, MTHFD1, HLTF, LRP10, HOPX, ACP2, ATP6V0E1, SPRED1, RXRA, ADA, SLC25A44, BAZ1B, INPP4B, RORC, MSL1, ARHGAP17, TAF1C, TMEM126A, NAMPT, ITPK1, LRRC8D, MYLIP, LEF1, EOMES, MAFG, PTPRM, RFX3, MRPS27, TRIM9, MPZL2, IL32, CFLAR, ABTB3, TMEM185B, CITED2, SNX13, SPC25, PTGS1, FUCA1, PAFAH2, KIAA0319, PTBP1, PDSS1, NFE2, TXNDC9, FTSJ3, RALGDS, DVL2, CR1, CXCR4, LILRA2, ZSCAN26, DHRS9, GALNS, MPP1, YWHAZ, SERPINH1, STAT5B, TCAF1, PRPS1, DDX27, GRINA, PGRMC1, PPP2R2B, PHC1, MOCS2, ENTR1, STAT6, DNPH1, PIK3CD, KBTBD2, SFXN1, BCL6, GABARAPL1, MLXIP, PIK3R3, RPL19, THOC1, CERS4, MT1E, SLC35A1, CD55, TRIM68, STK25, MAP3K3, VPS45, SMYD2, ATP10A, HDAC6, LAG3, RPL28, ANXA11, PLXNC1, RABGAP1L, GRB10, CHUK, ATF7, SKIC8, ACSL1, OLFM4, NINJ2, PPP1R2, PHKA2, LIMD1, KLC1, ZNF76, USF2, DHFR, STARD7, THNSL1, UQCC1, TGFA, ENTPD1, HIVEP2, ZBTB42, HS3ST3B1, PGM1, IL10RA, VAV1, SIGIRR, NDUFB3, WWC3, TTC19, PRKAR2B, NECAP1, PPBP, CCZ1, HERC5, TGIF2, FOXP1, COLQ, STAB1, TREM1, MOSPD3, DDB1, HOXB4, SNAP23, C1R, TZMP1, PIK3R2, ZBTB34, MAPKAPK2, KLF1, C2orf68, MLX, PARP3, KLF7, OSBPL7, CDK14, TMEM109, TIMCC, LAT2, CEBPG, TRPM7, ARNT, TRIT1, ZNF202, UQCRC2, HP, TRIQK, ENO1, ORM2, ZBTB7B, C8orf88, OAS3, ABCD4, NSUN7, KLF9, PTX3, KDM4C, ARID3B, B3GAT1, HNRNPA1, MT1F, VASP, MOB4, ALOX15B, CD82, MRPS35, ZNF232, TGFB3, CAPN2, MAST3, TGFBI, PISD, LYAR, ENO2

Column: supplementary_file_6_ddad009.xlsx-Final_Model_Genes-Unnamed_0
Caption: Click here for additional data file
Genes (46): DPP9, TMPRSS2, ANXA11, MPP1, DOK1, STXBP5, CD180, LILRA2, SPEG, TM9SF4, IFT38, RPS3, OAS3, BOLA3, TTC39C, CD82, SPI1, PHF11, MYLIP, DES, LIMD2, LYAR, RPS13, LILRA6, AP1S2, DUSP22, ARF5, TZMP1, MTSS1, FCGR2A, STAT5B, EMP3, GNG10, ATM, SF3B1, BCL6, IFNAR2, ACTG1, TYK2, ANP32B, COX7C, HCST, PLEK, RPS7, GPI, VEGFD

Column: supplementary_file_2_ddad009.xlsx-TFtoModule-Regulon_TF
Caption: Click here for additional data file
Genes (169): ST18, ZNF618, ELF1, ZNF621, ELF4, ZNF586, FOXK2, ZNF25, ZBED3, GLIS2, PIN1, TERF2, OLIG2, MYRF, ZNF333, MBD6, CREB3L2, ZXDC, TCF3, AHDC1, TCF7, MEIS3, PHF21A, ZNF362, ZNF814, MEF2D, MESP1, ZNF789, DOT1L, NPAS2, PCGF6, BBX, DPF1, ZNF804A, BHLHA9, ZFP37, SEBOX, DR1, MYNN, ZNF623, TFCP2, SNAPC5, ZNF423, ZBTB12, MEF2C, ZNF10, ZIC2, ZNF701, ZNF684, PRDM2, TCF7L1, AHR, PPARA, DEAF1, TET2, GTF2B, EGR3, ZNF691, FOXG1, EMX1, SGSM2, FOXJ3, PA2G4, BCL11A, TCF20, NACC2, ZNF670, ZEB2, ZBTB6, ZBTB11, TBR1, THRB, GLI3, REST, ATF6B, BHLHE41, MNT, CARF, DACH2, ZNF516, CAMTA2, ZNF496, NPAS1, CGGBP1, ZFPM1, THAP5, ZNF619, SOX6, HNF4A, BMAL2, CXXC1, MEIS1, ZFP1, ZNF425, MGA, ARNT2, SPI1, GLYR1, ATOH7, EGR4, RORB, HMG20B, CENPT, TFEC, ZNF512, POU3F2, ZNF597, ZNF831, STAT4, LYL1, ASCL1, IRF5, ZNF417, ZNF579, MTERF4, MBNL2, CDC5L, THYN1, ZBED6, MXI1, ZNF33B, CSRNP3, ZNF483, ZNF696, ZNF365, ZNF182, ZNF266, ZNF385B, ZNF782, IKZF1, HSF2, ZNF667, NR2F6, KLF16, PHOX2A, EEA1, MLXIPL, ZNF783, CAMTA1, ZNF852, ZNF626, EMX2, KDM5B, MYT1L, KAT7, ZNF296, MLXIP, ZNF552, PEG3, NEUROD2, RLF, ZNF554, RBSN, ZNF569, ZSCAN22, ZNF846, NR1D1, NKRF, ZNF608, RFX3, DLX6, HLF, DZIP1, ZBTB17, GLI4, ZFHX2, SALL1, ZNF300, FOXP1

Column: supplementary_file_8_ddad009.xlsx-SNPRegNetwork_LTL-currentTF
Caption: Click here for additional data file
Genes (241): ZEB1, TCF7L1, SP8, SPIC, E2F6, TBX1, JUND, HSF2, TBX19, DUX4, FOXO4, TBR1, TBXT, ELF1, FOS, ZNF263, BACH2, E2F8, FOXO3, FOXB1, TFAP4, NR2C2, MEF2D, STAT3, PROX1, MEF2A, FIGLA, CTCF, LHX6, POU2F2, MXI1, DMRT3, RXRB, CENPB, KLF16, NR3C1, ZNF354C, GATA1, NFYA, SOX13, PPARA, AR, SREBF2, SPDEF, TEAD1, KLF13, PROP1, CEBPA, PBX1, IRF7, BATF, POU3F1, HES5, PAX5, ELF4, MAFG, LEF1, GLIS2, PAX9, SCRT2, RELA, POU5F1, CEBPB, ESR1, LBX2, SOX8, ONECUT2, TEF, FOXO6, TAL1, SOX15, RUNX1, NHLH1, IRF3, PRRX1, RHOXF1, ZBTB18, ZNF410, SP1, SOX21, TCF4, GATA3, RBPJ, ZNF384, MAX, NRL, SP2, MITF, POU4F1, ONECUT1, FOSB, EHF, MEF2B, FOXH1, INSM1, TGIF1, TEAD2, SP3, FOXF2, RFX4, RUNX2, TP63, PRDM1, POU1F1, NR4A2, HSF1, NFYB, GLIS1, TBX20, TP53, HNF4A, USF2, BATF3, MAF, PBX3, EGR4, SOX9, GLI2, IRF5, E2F1, TBX21, RORA, NFIX, VDR, HES7, TFEC, MEIS2, MLXIPL, NR3C2, E2F7, IRF8, TWIST1, NFIC, ESRRB, ZNF143, IRF1, FOXP2, TFAP2A, IRF9, ELF3, TFAP2C, TFAP2B, STAT1, FOXC2, MEIS1, MTF1, ESR2, STAT2, SOX4, MGA, E2F3, ONECUT3, MYC, PAX7, SCRT1, HNF1B, ETS1, HNF4G, USF1, MAFK, IRF4, EGR3, MYBL1, TCF3, BHLHE41, POU3F2, GATA2, ZBTB7A, GLIS3, NR2F1, NFATC2, NFE2, RXRA, ZIC3, ZIC4, TCF7L2, ATF4, EMX1, NEUROD2, SOX10, ZIC1, REST, SIX2, SP4, PKNOX2, BCL6B, PLAG1, RUNX3, POU4F2, ZBTB7B, PKNOX1, SMAD4, MEOX1, EWSR1, RFX3, SMAD2, NEUROD1, FOXP1, NR1H2, NFKB2, MEF2C, SREBF1, RFX2, NFKB1, RARA, RREB1, JUN, IRF2, ZSCAN4, YY1, RXRG, POU2F1, MAFF, FOXC1, TP73, SPI1, PAX1, FLI1, FOXA1, TGIF2, SRF, FOXG1, HNF1A, EBF1, KLF5, EN1, RFX5, NFE2L2, ELK3, CREB3, HSF4, ATF7, PPARG, NR2F2, SMAD3, HEY2, HINFP, MSC, EGR1, ZNF282, POU3F3
